Paper: PMC12540756
Gene lists read by software from the paper's tables and supplementary files (Rummagene). Names were converted to human gene symbols, whatever the organism studied; row order is not kept.

Column: 41531_2025_1148_MOESM2_ESM.xlsx-S2-Unnamed_2; 41531_2025_1148_MOESM2_ESM.xlsx-S2-Unnamed_3; 41531_2025_1148_MOESM2_ESM.xlsx-S3-Unnamed_2; 41531_2025_1148_MOESM2_ESM.xlsx-S3-Unnamed_3
Genes (16): HLA-DQA2 ZNF391 CTSB DDRGK1 KRTCAP3 NSF NEIL2 ARSA SPNS1 FAHD1 ZSWIM7 DGKQ FDFT1 HLA-DQA1 ARL17A FAM86B1

Column: 41531_2025_1148_MOESM2_ESM.xlsx-S9-Unnamed_1
Genes (7): FAM86B1 DGKQ NSF ZSWIM7 KRTCAP3 SPNS1 CTSB

Column: 41531_2025_1148_MOESM2_ESM.xlsx-S9-Unnamed_12
Genes (8): LRRC37A2 SLC26A1 ZSWIM7 CTSB NRBP1 SULT1A1 DGKQ TTC19

Column: 41531_2025_1148_MOESM2_ESM.xlsx-S10-Unnamed_1
Genes (9): ZSWIM7 KRTCAP3 SPNS1 FDFT1 FAHD1 ZNF391 CTSB DDRGK1 FAM86B1

Column: 41531_2025_1148_MOESM2_ESM.xlsx-S11-Unnamed_1
Genes (8): DDRGK1 CTSB SPNS1 ARSA FAM86B1 KRTCAP3 ZSWIM7 FDFT1

Column: 41531_2025_1148_MOESM2_ESM.xlsx-S11-Unnamed_12
Genes (25): NEIL2 ZSWIM7 SNX17 APOBR GTF3C2 PIGL CENPV PPM1G TTC19 KRTCAP3 IFT172 FNDC4 SPNS1 CTSB ATP2A1 SULT1A1 ARSA NCOR1 RABEP2 GCKR ITPA NRBP1 EIF2B4 FDFT1 ATRAID

Column: 41531_2025_1148_MOESM2_ESM.xlsx-S12-Unnamed_4
Genes (6): FAM86B1 CTSB HLA-DQA1 FAHD1 FDFT1 ARSA
